Source: Rummagene, which extracts columns of genes from supplementary tables. Genes are given as human symbols even where the study used another organism, and not in the table's order.

Genes (8): SMN1, NQO1, TJP1, VCAM1, CDH5, HMOX1, NOS3, ICAM1
Column: supplementary_materials.pdf-3-Unnamed_0

Paper: PMC11801404
